Source: Rummagene, which extracts columns of genes from supplementary tables. Genes are given as human symbols even where the study used another organism, and not in the table's order.

Genes (7): GBP3, GBP2, GBP4, GBP1, GBP6, GBP7, GBP5
Column: 18_2026_6394_MOESM1_ESM.docx-4-GENE

Paper: PMC13755291
